Paper: PMC8290202
Source: Rummagene, which extracts columns of genes from supplementary tables. Genes are given as human symbols even where the study used another organism, and not in the table's order.

Column: DataSheet1.CSV--Unnamed_0
Caption: Click here for additional data file
Genes (2177): CCR7, TNN, SV2B, GRK1, SIM2, ANXA1, LIPE, SCN2A, IL12A, SLC38A12, CSF1R, EAF2, ARNT2, GRP, SLC6A4, ARSL, FETUB, PUS7L, TAS2R4, MAP3K14, DLGAP5, BRINP2, DLX5, SLC9A7, SLC2A2, ZNF557, TNMD, MATK, SNAP91, PLA2G3, F13B, PRKCZ, ERN2, PLXNB3, PRUNE2, RPS6KA1, OR51E2, H4C9, MIA2, FCN2, CTSF, OTULINL, CUZD1, CIDEA, VENTX, MYT1L, UNC5C, SHOX2, PITX2, CNTNAP2, ASIP, TRPM2, MAPK4, MAP3K1, PTGER4, CHML, P2RY10, HAPLN2, GABRA2, NRXN1, FGFR3, ANPEP, IFNA5, RAB11FIP1, LRRTM2, MRPS2, B3GAT1, GPR183, RASSF8, TPSAB1, LGALS2, HCRTR2, WNT7A, OPLAH, SNAI1, TMEM8B, KCND2, CRABP2, ALDH8A1, UBASH3A, MAK, CD7, ITGAL, TPX2, SI, NR1H3, LRP8, CDKN3, NCAM1, FOXJ1, NR5A2, TPH1, CDC50B, KCNK1, SOX14, RGS1, EDN3, ADGRL3, H3C11, PSPH, SPN, LCP2, GPM6B, GK, DLG2, DBH, HMGA2, SLC9A1, ZNHIT2, LCP1, ADRA1B, MAG, LECT2, SIDT1, LRIT1, ALK, FGB, APLNR, HTR2C, KLHL41, CYP2C9, SCTR, CPSF1, ZFP69B, TRIM17, C3orf52, SLC24A3, PRDM9, ERBB3, IL3, AURKB, PRR16, TAS2R13, DUSP4, KLRC3, AZGP1, FMNL1, IL21, CBLN1, CEMIP, SCNN1A, PCDHA10, BRCA2, CCR9, BMP8A, KIAA0319, HIVEP3, FOXF2, TP53AIP1, CCR6, KIF15, MAB21L2, SPACA9, MTMR7, F2RL2, CYP4F8, MC5R, DRP2, FDX1, FOLR1, PCDHB3, PRSS2, SLC1A6, NLRP2, PAGE4, NOVA2, ADGRE3, CAPN11, ARHGAP22, E2F8, SPC25, DCSTAMP, RIPPLY3, LGI1, HOXC5, BMX, LILRB4, FGF22, ZNF74, PGAM2, LMO7, PDPN, MS4A12, CLEC4A, SIM1, LY9, SLC22A1, CCNO, C8A, IGF2BP3, LGR4, SULT1C2, GAN, MYL2, COL4A6, ZBBX, NRGN, ANXA13, DMC1, FGA, PDZK1, PDE6C, MBNL3, TAAR2, RSPH6A, HYAL3, MAPK8IP1, GATM, BIRC3, CACNG5, ZDHHC13, ACSL1, AP3B2, CLCN1, TSPAN12, ARPP21, AQP4, OVGP1, GPC3, GCNT1, GALR1, GRIA3, MYF5, AQP3, INSM1, EPO, RAPSN, FBXO5, RASGRP3, SERPINA2, CLGN, LOX, OR2F1, MSMB, NSUN7, KRTAP1-1, MSR1, NEUROG2, CD1E, NKX2-8, IFNA21, KCNJ16, GPR161, MAP3K5, KIR2DS2, REEP1, KIF14, CACNA2D2, CCDC177, KDM4D, PDE4D, PITPNM3, H4C13, KRTAP4-7, EZH2, HBEGF, NPR3, SERPINB8, GAD1, CCL24, CHAT, EIF5A2, OR2J3, FYB1, CCL16, DPEP3, CACNB4, GABRA1, CHRNA1, VASH2, DUSP2, TLE6, PMP2, VHL, G6PC1, RAG2, SYCP1, DDX52, CXCL1, CD70, GPR39, BTG4, BCL11B, KLHL29, ZNF780B, SLC6A1, DENND5B, RIT2, HOXA2, DPP3, NDUFA7, VAX2, AGXT, IFNA10, TMEM144, GIP, PLCL1, PAX1, HMHB1, CXCR3, CDKL2, SIX3, DSG2, MRC1, ZFP2, GJD2, PLA2G5, TKFC, PNLIP, RASSF4, CGREF1, CLCA4, APOC1, ZIC3, FNDC8, CD33, ZNF157, REPS2, KLK5, NRIP2, KLK12, ZNF484, PAGE1, IL5, HTN3, RAB33A, CDK5R2, TSBP1, CD180, APOB, CCRL2, MNX1, FOXH1, LPAR4, ZAP70, KCNH2, HBD, TFAP2C, SMTN, MEST, RBMXL2, REN, ARSB, SERPINE1, NEIL3, DGCR6L, ERMAP, BIN2, DNASE1L2, TBC1D19, CDC25A, CACNA1S, SYCP2, IRS4, SYNC, CDCA3, TPTE, ARHGEF4, LHX2, LAMA1, OLFML2B, KCNG1, SUSD5, LIN28A, USP9Y, KCNE1, ANKRD1, CR1, FAM135A, GPR63, ADARB2, SULT2A1, KLK7, IFNW1, LCN2, ANKRD40CL, PCSK1, CENPE, LILRA4, RHBDF2, IL11RA, CCL25, CDON, SLC30A4, ANKRD55, NTN3, TACR3, SPP2, CDK5, RAPGEFL1, CACNA1E, RADX, SCN3B, MILR1, SPOCK3, APOBR, ERC2, SULT4A1, TRAT1, CMA1, CDCA8, POU2F3, ITGB1BP2, MAGEB1, CNTN6, DNAJC28, CHST11, CCL2, ZNF154, SLC25A21, TLX3, SMR3B, GJA8, ATP6V1B1, TPD52L1, VIPR1, FAM124B, ZNF442, TMPRSS5, DEFA5, PRKAA2, PRDM1, SLCO1C1, INPP5J, SYN3, DHRS9, GSTZ1, KCNH1, SKA1, NECTIN3, SOX5, NTRK1, RAB27B, CCR5, GJB1, CMKLR2, IL36RN, DOCK10, AMPD1, ADCY1, GPR50, GK2, CT55, KNL1, HIC1, RAG1, PTH2R, ANXA10, SCG3, IFNA1, SHCBP1L, DLL3, ZIC4, GPALPP1, TRHR, GRIK4, SLC14A1, RAMP1, F13A1, SLC2A3, SAMD4A, CCR4, FUT9, WDHD1, ANO1, GRB14, DOCK3, CENPF, CCDC134, GSTA3, CYP2B6, CFHR5, CFAP46, SLC27A2, ARHGAP11A, GRM5, CCDC7, SLC7A7, PLA2G1B, TRPC7, KRT14, TRHDE, GPR18, LSR, TDRKH, IL17A, CD79B, GABRA5, FBXO24, IL12RB2, NPTX2, TMEM59L, CRABP1, CACNA1D, PRELID3A, CHGB, CHRM2, MCF2, ABAT, BTC, PGD, PATJ, ADCY10, TGM4, PITX1, TGM1, NFE2, RUNDC3B, IL36G, PHACTR1, CHRM4, UGT2A3, MTNR1B, CEBPE, SEL1L3, GAST, PSG2, MCOLN3, SAC3D1, UGT2B15, CLDN1, KCNA1, C10orf95, NSG2, CDH18, ZBP1, NTF3, CD22, NEB, CHRNA9, WNT1, CACNG2, SOX18, TTK, MMRN1, RDH16, IFT70A, RFX4, QPCT, GUCY2C, DAPP1, GPR85, ZNF107, FOXE3, LHX5, CYBB, OPRPN, TNFSF14, POU4F2, CCND1, P2RX3, PF4V1, BMP3, PDPK1, ACKR2, KLRF1, GDAP1, GALNT14, LGALS4, DNAI4, TRPV4, CORO2A, NUDT4, SIT1, CYP4F3, PNLIPRP2, SMPX, RNASE1, ZNF214, AGPAT4, AOAH, IL18BP, ZNF440, TNFAIP6, GRIA1, PAK5, TUBB1, PSD, TEX11, RXFP3, ACOXL, OR1E1, LIN7A, A4GALT, CA10, RNF128, DMP1, FGG, PDHA2, DGKE, NLGN1, CLEC1B, DAGLA, THAP9, NBL1, ELAPOR1, BTK, LILRB1, MYLIP, CCL23, ZNF613, STX11, CRH, IQCH, ARSA, BRDT, CRYBA1, GJA5, OR3A2, FGR, MSC, IL10, ZNF276, TNNI3, OR10H1, GPR75, MUC5B, TLX2, RELN, SLC25A31, H4C8, GNG13, FMO2, KIF11, FOXB1, ELMO3, LHCGR, RS1, COLEC10, PTPN22, CHRNB3, CXXC4, PTCH1, CNTN1, IL13, ATP1A2, DOK3, USP20, XDH, SULT1E1, CCNE1, SLITRK5, OR1G1, GABRB3, MSI1, PDZRN3, BAGE, DSP, ST8SIA4, RLN2, BIK, TNFRSF10D, NTN1, ALOX12, RNF43, ZWINT, TCEAL2, RETREG1, LIPC, MIA, IL13RA2, CCDC198, TYMS, ZSCAN5A, SLC18A1, GFPT2, ADGRV1, TXK, ANGPTL4, GPR20, NEUROD4, PMEPA1, PAPPA, PLA2G7, SMR3A, GLA, GRK4, PPP4R4, NETO2, RGS11, PADI4, KRT20, TCHH, ANGPTL7, TMPRSS15, RPE65, CALCA, SLCO4C1, HAP1, DIRAS2, GSG1, GRIN2A, WNT4, SLC6A20, CEP97, IL12B, CD55, RACGAP1, OTC, PLAAT3, TNFSF18, DEFB126, RBP3, RAD54L, DDX4, RAC2, IFNA16, IFNA2, KIR2DS5, ZNF215, NOX3, C2, TPPP, PLSCR2, FGF14, INSL6, PLAC8, STXBP5L, SRD5A3, ACR, DOC2B, TAS2R7, KL, ADAM12, FNDC11, AMBN, RPS6KA5, CCDC81, SEMA3E, SEZ6L2, FSHB, OR7A10, SVIL, MST1, CD4, HK2, APOA1, NPY, BPY2, MMP20, CLCA2, MCF2L2, CRYAA, CCR8, KANSL1L, FAM163A, HPSE2, SPIB, HOXB13, MYOM2, EPB41L4B, SMIM2, AIPL1, TK1, ARL14, PRAMEF10, ALOX15B, SLC26A3, ASPA, JHY, FRMPD1, SRD5A2, MXRA5, GNGT1, IL2, PLLP, TNFSF11, LDLR, ZNF141, GFAP, AMACR, POP1, IKZF2, NCS1, FXYD6, USP53, CXCR4, RNFT2, SEMG2, CACNA2D3, GNRH1, FAP, KCNS3, TIMM22, COL10A1, CLEC5A, GFM1, IL18RAP, ZNF675, PLEK2, HCRTR1, LRCH1, GRIP2, JPH3, GK3, CHST8, SPINT3, INSRR, ABCC2, HPGD, S100A1, LPA, ST8SIA3, F2RL3, CAPG, HUNK, TTC9, ADH7, TRIM58, CXCR2, SEMA3D, TNIP3, STAP1, NPVF, ICAM5, MZB1, FZD10, SLC7A11, SSPN, IL23A, NT5M, ASB4, PRC1, KLHL11, SLC38A6, CDH20, SLC12A5, NAALAD2, ATRNL1, PTX3, ANXA3, CAMK4, LRRTM4, ATP4B, CH25H, LSP1, ZNF41, CPLX3, TIMP4, ADGRF1, NCF1, HTR2B, SOX4, KIF5A, NTS, UCP2, ADH6, CFAP43, TREM1, MTRF1, TRAIP, NALF1, PPP1R3A, CEP55, P2RY13, CDKN1C, CYP1B1, MYF6, CBX8, GNAT1, LAMP3, CLDN14, ETV2, AGPAT5, MREG, PCLAF, EZR, COL9A1, COTL1, RHOH, MAB21L4, GADD45A, CHD5, LIPG, ROS1, MPDU1, FABP2, LAG3, CD207, LALBA, BRIP1, OXT, GPR32, C8B, TNFRSF9, HSPB7, ANGPT4, ZNF280A, PAQR3, MMP28, PYGO1, ADAM2, KIR2DL5A, PNLIPRP1, MET, TOX3, FPR3, DENND1C, KIR2DL4, PDC, S100A14, H2AC8, NEUROD6, HAVCR1, OR2H1, HCK, FRK, CYP1A1, TLL1, PSG1, TRPC4, CLCA1, PBK, SLC4A8, PCDHB12, SUV39H2, MAGOHB, SPTA1, TRPC3, NKX2-5, OR10H2, ASPSCR1, CALB1, RTN1, TG, NPHP1, CYP7A1, ABCB9, TNFRSF21, ZFR2, OPRK1, FAM186A, ANKEF1, PTPRT, NMNAT2, SNX10, CHST7, P2RY1, EPHX3, ZNF552, PTPRH, ZNF674, HOXA10, ECM1, SYN1, GUCY2F, ANO3, MOGAT2, SLC5A4, UCP1, LMO1, PEX5L, SPMAP2, IVNS1ABP, HAND2, CETP, POMT2, CEACAM1, ORC1, HJURP, CR2, MAGEA1, LIMD2, HSD17B3, GGH, FGF7, FPGS, ST7L, DSC1, SLC5A1, TP73, SPICE1, PDE6A, SYK, SHCBP1, MTHFD2L, PIEZO2, MEFV, SLC7A10, USP29, NR0B1, SH3GL2, CD247, SNTG2, SHH, PRM1, PRDM16, APOF, DIAPH3, RORC, KIAA1549L, DDX43, IL33R, GEM, AVEN, DEF6, AOC1, CPLX2, KCNK2, SLC6A5, ASGR1, FAT2, RAB40AL, ENTPD3, SLC12A8, TDO2, OAZ3, LILRA3, DSCAM, HRC, PARP11, ISG20, HMGCR, CCN5, CYP2C18, SPINK4, MSH4, STAB2, H2BC11, SMPD3, GPR37, EPHX2, GYG2, PDE6H, TAF13, TRPM4, AMELX, AKAP5, RAD51AP1, TMSB4Y, NPPB, BTN1A1, KRT12, IL15, RBM34, SGCG, UGT2B4, TLR3, KRT31, ENPP1, GMPR, H3C6, TCF15, KDM5D, RERGL, NRN1, KCNMB3, CCDC70, SH3TC2, RPL3L, BEAN1, STRA6, PRRG3, SAMSN1, SEMA3C, CNIH3, CYP17A1, INA, ZNF365, TBR1, TNFSF13, PKD2L2, TAS2R8, SLC10A2, POU3F2, IL1RN, TH, GPR171, VIP, STATH, POU1F1, MMP13, OPN1SW, KMO, BTBD18, CYP46A1, KCNC2, TFDP3, PLAG1, ANKRD34C, MAGEA8, GP6, SPATA1, ADRB1, BCL2L14, ITGA2, ELAVL2, GLRA2, PRLR, SLC10A1, VAV3, LUZP2, ZNF385D, ADAM30, COL17A1, USB1, EVI2A, PLK1, LAD1, CACNB2, POU4F3, IL11, ANKRD7, HKDC1, KCNJ13, GPRC5A, PHEX, RAB38, CEP41, CCDC87, PPIL6, SCD, ZNF492, DBF4B, ANO2, PAX9, HGFAC, SLC68A1, SLC28A2, TRPM1, FCER1G, CRIP1, ZNF80, LRRC8E, EOGT, ELAVL4, HOPX, IRGC, MYO1F, PRSS50, RNASET2, MAGIX, POLR1G, CLEC10A, GUCA2A, TBC1D30, NUSAP1, CASP5, INHA, TTC39A, AP4E1, SLC29A2, JAKMIP2, SLFN12, CXADR, PCDHB8, PC, FAM169A, PDYN, FSHR, FMO3, PAX3, ADA2, PRIM2, PCDHA5, TUBB2A, ZNF257, S100G, KDM8, SFTPD, CYP3A43, IFT56, H2AC16, UQCC1, TBL3, MCOLN1, TNNT1, MLC1, ADAM8, FFAR2, H2AC17, RAB3GAP2, MAP1LC3C, MAGEC1, HYAL1, PRG2, SOSTDC1, OR2J2, GPX2, CTPS1, PSG3, DDX3Y, KLF1, PILRA, CLIC3, SOX11, KCNN4, TEX13A, HCN4, GMIP, HS3ST3B1, SCN4A, BST1, HLF, COL11A1, C1orf54, HRH4, ADGRG6, KANK3, INSL5, FLT3, ABCA5, KCNH6, EFNB3, NEBL, OR2F2, RAB17, SIGLEC1, TNFRSF11A, BBOX1, GPR68, ZBTB32, IL19, POPDC2, SLC31A2, TET3, ZNF471, KIAA0408, ARG1, FGF16, FAAH, PCDH8, NPHS1, GPER1, TBC1D31, MYH13, SIX6, TERT, ESM1, MS4A3, SYT17, FOXM1, CEACAM8, NCAPH, CYP27B1, NKAIN1, PER3, GRIP1, CALML3, CRYGA, FLNA, NCR1, ADAMTS20, BPNT1, NELL1, SCIN, PDE1B, CD86, SLC6A14, VPS33A, GPRASP1, TM4SF20, F2RL1, AQP8, CLXN, H3C2, CD96, CDKAL1, AKR1B10, AP1M2, EBI3, HRK, PNOC, SEMG1, ZNF460, GDAP1L1, NCF4, RFX2, POU3F3, CLDN8, H1-6, MYH15, ABCG1, PTGER3, GLDC, CCL17, ABCD2, PLA2R1, P3H4, P2RY2, RAP1GAP2, LIPF, EREG, AKR1C4, FGF8, ATF7IP2, NCKAP1L, SAGE1, ECEL1, OR1A1, MTA2, CASS4, TES, ZFPM2, UGT2B28, INAVA, TSGA10, DPP6, SLC12A1, F3, MEP1A, ENO2, HAND1, GSTA1, POU3F4, PKP3, GHSR, FCGR3B, UNC93A, RXRG, DLGAP1, XK, ARRB2, CD1D, SLC15A1, TRIM9, HLA-DRB4, LGSN, RDH8, NINJ2, ACE, TRDN, ALPK3, FAM76A, KCNN2, SOX21, RLN1, FOXF1, PAX8, PPBP, SCEL, BSN, CLEC4M, PREX2, APOBEC3B, APBB1IP, ZNF124, CACNA1C, SIGLEC8, ST6GALNAC2, SLC22A11, SLC22A2, CPA1, OR12D3, DSG1, ABLIM3, DEPTOR, DKK4, H2BC14, SHANK1, TMPRSS11E, FCGR2A, CYP4F2, PGK2, DCHS2, KRT35, ENTREP2, CCL27, SLC9A5, SERPINB3, RNASE2, ULK4, MLANA, UPP1, ITGBL1, CYP3A7-CYP3A51P, PCDHB13, FCGR2C, RCAN3, PTTG2, CD8A, ZKSCAN7, NPPC, HMOX1, SSTR1, ZNF682, TNFRSF17, CHRNB4, IL18R1, PSORS1C1, CCNB1, LPAR3, LCE2B, LRP2BP, FASN, RBP1, PIWIL1, CDKL1, H3C1, DZANK1, PLEK, IRX5, CAMK2A, NUP62CL, CRLF1, PRMT8, HEYL, HOXB1, GCNT2, SPAG6, MPL, TFAP2B, DSG3, NME8, SLC4A10, KCNF1, CD300A, FGF23, HOOK2, CALY, YBX2, POLM, SLURP1, KRT13, VSTM4, AGTR2, SEC14L3, ABCG5, SLITRK3, CNTN5, CST6, POU4F1, SCN1A, ZXDB, BDNF, SYNPO2L, CYTL1, CST2, PGCKA1, HTN1, UMOD, IRX4, SNTG1, OLIG2, PLEKHS1, CABP5, PHOX2B, MICAL2, PTGER2, BMAL2, TDP1, COL4A5, GALNT12, TRPM8, RPGRIP1L, SLCO5A1, DNASE2B, PTH, SLC38A4, AFAP1, LDHC, MAD2L1, EMX2, KNG1, IFNA4, GZMH, CRNN, TENM3, TAC1, MUC4, KIF26B, KCNA3, ALLC, SERPINB2, SPAG5, CYSLTR1, IFNA8, LMNB1, RND2, HOXA11, POU5F1B, CCL13, FBXO4, FN3K, OR7A17, ERAP2, GBX2, C19orf73, MAP3K7CL, OR1D5, KCNC1, CD5L, DACH1, UPK2, GRTP1, EPHA1, OR7E24, STYK1, BDKRB1, MYB, PPY, NCAPG, CD1B, ARHGEF5, TRAF4, NEFH, HOXC10, HHLA2, KCNV2, RCVRN, GABRB1, LILRA6, PTPRC, ERCC6L, MEP1B, CDH17, PCDH9, RPUSD2, ZNF696, MYH7, IMPG2, CTH, NXPH4, CYP19A1, NEUROG3, DDX25, TAF7L, PAPOLB, DMD, FAM110D, KRT16, SDC1, MSTN, FAM13C, RYR3, UTF1, SV2C, EPB41L3, MLNR, TMEM100, PRPS1L1, CARTPT, EEF1A2, USP2, OR1A2, MUC7, CABP1, MMD, POU6F2, GPR6, PRDM13, PPEF1, DCLRE1B, MYBL1, BARX2, SLC17A2, NF1, ALDH1A2, RAB25, SMAD9, CATSPERB, BCAS4, FAM110B, DMRT1, CCNA2, VCAM1, EFHC2, MYLK3, H2BC17, DYSF, IFNB1, KIR2DS3, CXCL3, ROBO3, MTERF1, PDZD7, HSPA4L, CSN3, ENO3, DRD4, PCDHB6, PSAT1, TAS2R14, PDE8B, SLC30A10, PKP2, PON1, ETNPPL, ACKR3, CCNB1IP1, GUCA2B, FOXD2, EPYC, LGALS13, CYP39A1, VPREB1, FOSL1, TUBB2B, KIF24, CCL20, TACR2, GNAL, FGF20, NTRK2, CPB2, CCR3, TULP1, GCM1, SLC5A12, B3GNT3, CCDC30, ODAD2, TSPAN2, SLC39A8, SORBS1, DNAH17, GINS2, CCK, KHDC1L, ALB, EFNA2, KCNMB2, DRD3, CD69, FBXO2, PBOV1, TENM1, ST18, ATP8B3, KIF23, TNP1, IFNA14, GPR22, CRYBA2, MGAM, ZNF571, SLC2A6, SEMA4D, ADGRG3, DHCR24, GABRG2, OTOF, PPP1R12B, GPR65, ZNF234, GPR135, NANOG, ADH1C, NAT2, LUZP4, EGLN3, HAS1, APOH, ZNF155, NR1H4, OPRD1, CCDC170, UNC93B1, KIF18A, SCARB1, EN2, S100A3, KIR3DS1, MEPE, FRRS1L, SLIT2, HSD3B1, CYP2R1, SRY, PSG11, CENPM, SLC13A1, GSC2, ZNF165, SPATA31C2, CDH22, GABRR1, ZBTB16, HOXA6, CDH12, F9, NOL4, TLR4, GNA15, QPRT, RAB40A, C9, SOX3, PPM1E, RIPK4, FOXC2, KCNA4, FAM107A, PDE6B, ATP4A, LRP4, IL5RA, PLAAT1, GM2A, LRP1B, FSCN2, LRRC19, ARSJ, FA2H, VN1R1, ESPL1, CORO7, CDY1, TAF5L, BHMT, NGFR, SCGB1A1, HOXA1, SP140L, EPHA4, SCG2, IGLL1, DUOX2, KRTAP9-9, B3GALT2, ANKRD2, KCNJ6, HAO1, BCAS1, BORCS6, H2AC15, PCDH7, CYP4F12, CRP, CYP11A1, LDHAL6B, CPLANE1, BFSP2, ADCYAP1R1, GABRG3, LGR5, EIF1AY, XCL1, SLC27A6, GINS3, USP49, CD1C, NPBWR2, SCNN1B, MYOZ2, MBL2, KCNK15, CELA2B, HOXB9, SLC26A4, PPFIA2, AKR1D1, MAP3K6, LIF, TLR7, ENDOU, SLC5A7, ST8SIA2, MECOM, GLP2R, AICDA, PRAMEF12, TACC3, MAGEA12, CLEC7A, PPP1R16B, DNAJC6, SCN9A, GNA14, IBSP, ZSCAN31, CAP2, FGF12, ACSM3, MAGEA4, GRIK2, PPFIBP2, ABCB11, CD101, SST, EYA1, CDC20, DOK2, MUC6, CBLC, SEC14L2, GABRB2, TMC7, TAS2R9, KIR3DL3, CENPN, MYRF, CIDEC, CSN1S1, MCHR1, CCDC181, CELA3B, DPEP2, KRTAP1-3, CST8, MTTP, CEBPA, HOXB8, ASTN1, NXF3, CABP2, DOC2A, PUS1, ERVMER34-1, TSPOAP1, VNN2, RAI14, SERPINA10, TNFSF15, BRINP3, ZDHHC24, NR4A2, NPTX1, MCM10, PADI2, CLUL1, H1-5, TMEM62, PLAU, H4C7, PNMT, CDK1, MIP, IGSF6, ALX3, GRM3, MAOB, IL4, P2RY14, IL1R2, IL6, HS3ST3A1, SERPINA7, IGFALS, NRTN, GDF3, SPACA1, FOLR3, GRHL2, GCLC, MYL3, PCDH11X, CYLC2, HPR, MYL1, DBNDD1, ZNF132, OPCML, ZNF480, HNF1B, BTNL2, ADCY8, HOOK1, AREG, SPANXB1, MORC1, WWC1, GPM6A, CCT8L2, PYY, MELK, AADAC, RGS20, ACTA1, MS4A6A, NRSN2, SLC7A4, TEX15, NRAP, GRID2, APOA2, MMP15, CFHR2, OR6A2, RIMS1, SOX30, CNDP2, PSPN, NKX2-2, ANOS1, KRT37, SSTR5, NOD2, PTPRR, GOLGA6A, NR4A3, TEKT2, METTL2B, CHRM3, CERS4, MGAT4C, TTPA, OR7C1, UPK1A, PGBD5, UGT8, NACA2, PSD4, DYNLT3, FOXD3, OR2B6, MATCAP2, OLR1, PTPN20, DUSP26, H2BC9, CFHR4, MYH2, SLCO1B1, RBPJL, TANC2, MED24, ADRA1D, HAMP, KCNQ4, MAGEC3, CFTR, BAG2, TNF, CYSLTR2, EPS8L3, PRL, MYRIP, GHRHR, PRM2, CFAP70, PAQR5, SPRYD7, TMEM121, SORCS3, GPC5, ADGB, UGT2B17, H1-4, KIR2DL2, C5AR2, TIPIN, PPARGC1A, DSC3, CYP2W1, IL9, TPO, GKN1, IRAK3, IL25, CSPG4, TM7SF2, KRT75, MYOD1, CLEC2D, PENK, AGBL3, PWP2, ERO1B, SEC61A2, EPHA7, IGK, ATP1B4, FCGR1A, WNT8B, SLC2A4, MELTF, PRSS21, MAGEB3, MAGEB4, CENPQ, HELLS, AZU1, CRCT1, IL21R, CHRNA10, PFKFB1, CDH9, CDCP1, CCN2, POF1B, NDNF, MAGEA6, KCNV1, FGF1, SAG, GABRA6, MTNR1A, BLNK, MERTK, DRD1, ACTA2, PRDM12, JPT1, MYH1, PPARG, CA6, SPRR2B, TAS2R10, TPM1, FOXE1, TOX, NADSYN1, FRMPD4, NLGN4Y, CCDC144A, HOXD12, EDDM3B, SLC16A10, GNG4, SH3BGR, GLRA1, ESRRG, SCUBE2, TSHR, PMEL, SLC19A1, ETV4, CXCL10, SLCO1A2, GLRA3, ABCC3, GNAT3, NHERF2, DGKI, EYA4, LAMA3, NR5A1, CCKBR, MYBPC2, RNASE3, ADAMTSL2, NEU2, CX3CR1, ATP6V0A4, NMU, RAMP2, CADPS, ST8SIA1, SUSD4, GAPDHS, ABCB4, STXBP2, ISL1, ASIC4, ACE2, FCGBP, CDHR1, PDZRN4, TACSTD2, RGS9, SLC4A1, TKTL1, SULT2B1, GMEB1, GYS2, TEX14, GREB1, MINAR1, MAP7, CRYGC, GLS2, MFSD6, LRP2, TPD52, PRF1, MYH4, ROPN1B, DNAI7, ZNF81, GLMN, PARD6B, NEUROD1, SDHAF3, SEMA3A, KLHL4, OR2W1, SERPIND1, ANGPTL3, SLC6A9, SERPINB10, LEF1, CPN2, HEY2, CXCL11, VAMP8, KRT24, GPR17, ICAM4, RGR, GPR3, CST5, IKZF3, SLC6A11, ANKS1B, JUP, WDR76, RYR1, IQSEC3, ADGRG1, H4C1, GHRH, CGA, DKK2, SLC17A6, TTLL7, FAR2, MATN3, ABCA12, CPEB3, SLC1A2, PSG5, SCT, KCND3, CPA4, CDC45, VTCN1, HOXD11, CDH7, TNP2, STEAP1B, CUX2, CHRM5, HNF4G, GOT1, OR11A1, CD226, GABRA3, LTF, FBXO40, FOXI1, PLA2G4A, GRIN2D, CACNA2D1, ID1, HCLS1, PTGS2, GC, FEZF2, LILRA1, H2BC13, SPINK5, CYP26B1, AFP, VCPIP1, IL10RA, KLHL21, CRLF2, PDZD2, SSX1, CTNND2, DPPA4, SIK1, FCN3, TMOD1, LLGL2, HAS2, MOCOS, TPSD1, CLSPN, PCSK2, FLG, LY75, SCN5A, BMP5, CYP4F11, SETBP1, ABCA6, INSL3, CELSR1, TOP6BL, CD37, SPRR3, MYO3A, KIF4A, ELF5, VPREB3, EDDM3A, DCC, ONECUT1, SSX2B, NCAM2, NEK2, PRR7, CRISP1, PMM2, MPIG6B

Column: Table2.XLS-Sheet1-probes
Caption: Click here for additional data file
Genes (36): FCGR2C, CLEC7A, PILRA, ARRB2, MRC1, MSR1, GPR65, RAC2, SYK, CD4, CYBB, BIN2, LCP1, CD86, SLC7A7, CLEC4A, FCER1G, MYO1F, LY75, CCR5, MS4A6A, LCP2, NCKAP1L, PTPRC, PLEK, IL10RA, HCLS1, SAMSN1, LILRB1, EVI2A, CSF1R, CD37, BTK, HCK, ADAM12, FCGR2A
